Paper: PMC13427231
Source: Rummagene, which extracts columns of genes from supplementary tables. Genes are given as human symbols even where the study used another organism, and not in the table's order.

Column: ADVS-9999-e76920-s001.docx-0-Gene; ADVS-13-e76920-s001.docx-0-Gene
Genes (10): BGLAP, CCND1, CDK1, CCNB1, SPP1, GAPDH, CCNA2, RUNX2, CCNA1, CCNE1
